Paper: PMC7589494
Source: Rummagene, which extracts columns of genes from supplementary tables. Genes are given as human symbols even where the study used another organism, and not in the table's order.

Column: cancers-12-03068.nxml--Channel_Type
Caption: brain [43]. The specific roles that ion channels play in glioma is summarized in **Table 1**  Ion channels in gliomaEag1 (Kv10.1)NaV1.6Nav1.1TRPM3P2RX4CLCN3CLCN6CLIC1CLIC4P2RX7VDAC2SLC12A1ENaCASIC1TRPC6AQP1Kir1.4ClC-2, -3 & -5
Genes (12): AQP1 ASIC1 CLCN3 CLCN6 CLIC1 CLIC4 P2RX4 P2RX7 SLC12A1 TRPC6 TRPM3 VDAC2
